Source: Rummagene, which extracts columns of genes from supplementary tables. Genes are given as human symbols even where the study used another organism, and not in the table's order.

Genes (11): CCL2, CCL20, CCL5, CX3CL1, IL10, IL15, IL17A, IL18, IL22, IL4, IL6
Column: 12974_2024_Article_3310.nxml-Table_1-Cytokine

Paper: PMC11608494
